Paper: PMC3492335
Gene lists read by software from the paper's tables and supplementary files (Rummagene). Names were converted to human gene symbols, whatever the organism studied; row order is not kept.

Column: pone.0048262.s013.xlsx-Table_S5-Table_S5_List_of_283_significantly_differentially_expressed_genes_some_with_multiple_probes_compared_to_the_normal_osteoblasts_Kresse_et_al
Caption: cut-off of vst ratio >0.5, 283 significantly differentially expressed genes were identified, listed in **Table S5**  List of 283 significantly differentially expressed genes. (XLSX)  Click here for additional data file
Genes (202): PBRM1, FKBP2, S1PR3, FBXL2, MANEA, PDE7B, ANKRD30B, PLVAP, GNAS, PHC2, NPTN, SEC22B, ACTG1, HOXC4, TBC1D2, DNALI1, ZBTB16, SORBS2, PTGER2, AGFG1, LTBP1, OGT, ATP6V1G1, C1QTNF4, CXCL5, RB1CC1, HOXB7, TUBG1, WDR1, HES6, APCDD1L, PIGT, EDNRA, MATR3, ATF3, RHPN2, GINS4, LYRM2, PLEKHG2, CD27, ID1, SCUBE3, REC8, PSMA1, NAV1, DENND1C, GRHL1, FGB, ENTPD6, SUMO2, COX7A1, ATRIP, ADAMTS2, PDLIM5, SIX2, HOXC9, LRRC34, KRT19, DNAJC9, ANGPTL4, SYT15, KIF11, PRRX1, TNFRSF10D, MMP19, SELENOF, ZDHHC16, NEK2, ADGRL1, SGO2, ADA2, CLCF1, HOXC6, OLAH, UGP2, IGFBP4, MAEA, DNAJB12, MEST, MCTS1, UBE2E1, PTGS1, NR2F1, ODF2, TGM2, PTGES3, TICAM2, RPL41, PHF19, SRGN, RASA3, RGS4, SIRT1, CDC50B, SRR, ZIC4, SHQ1, ELOVL6, EIF3A, FYTTD1, NR2F2, PRKRA, SMNDC1, YIPF4, IGFBP1, COX15, PPT1, AMY1B, BCS1L, SLC25A16, FOXC2, TIMP4, MBP, CRACR2B, GLYCTK, NNAT, RIMS3, PLEKHB2, BIRC5, GSTO2, UHRF1, RPL23, PUS7L, TLK1, ZRANB2, CENPI, SEMA3F, PRR16, COXFA4, FKBP5, SEC24B, MRPL43, PAFAH2, DIAPH3, ME3, TMTC3, NDUFB9, ERCC6L, TNFRSF6B, JAK2, ACTRT3, SERP2, CMKLR1, SIX1, FAM3C, PPP3CB, B3GALT5, RRM2, RNF114, KITLG, PHYHD1, ELP6, NUDT2, ECI1, CDC14B, HNRNPA1, SBDS, PINX1, DALRD3, HOXA4, ABCA8, ITPRIP, PRSS35, ATF4, GGT5, CENPE, SLC46A2, ARMC8, NFIC, TCEAL7, MED16, PGM3, STARD13, ZNF486, PSAP, ZNF385D, SLC25A23, CADM1, NAP1L4, LXN, SPTBN1, PRKAG2, TJP2, PYCR1, DAW1, ANGPTL5, NAALADL1, MAPK13, SPRYD4, ADARB1, FOXF2, TRIM62, ISLR, EPB41L4B, NUDCD2, RPS28, NARS1, FGG, USP4, CPT1C, KIFBP, TIAL1

Column: pone.0048262.s011.xlsx-Table_S3-Table_S3_List_of_328_significantly_differentially_methylated_genes_some_with_multiple_probes_compared_to_the_normal_osteoblasts_Kresse_et_al
Caption: methylation and no methylation >6, 328 significantly differentially methylated genes were identified, listed in **Table S3**  List of 328 significantly differentially methylated genes. (XLSX)  Click here for additional data file
Genes (313): TLX2, KCNQ4, TIAM1, KDF1, MACROH2A1, ETV7, ETNK2, KIF5A, COX7A1, CDKL2, IGFBP1, HOXD3, TBX5, MATK, HEYL, KLHL21, BTG4, H3C6, C1orf115, ICAM1, HOXD12, GUCY2D, PKDREJ, ATP8A2, TLCD3A, CDCP1, WRAP73, TBX21, ZNF154, GRIA1, PCDHGC4, PLEKHG6, STK25, FSD1, GPC2, CDKN2A, GATA4, SPOCK2, APH1B, FEV, SFRP2, CPNE5, SLC67A1, RAC3, ADAM8, CYP24A1, ENTPD3, COL9A2, DYNLT5, OXCT2, H2BC3, KCNA3, C1QTNF5, EOMES, PDE4C, ADAMTSL1, PCDHGB4, ATP6V0C, CYP2E1, ELAPOR1, RIPK3, PPL, COL14A1, SLC5A10, CKMT2, CLDN6, LEP, UCP1, ME3, WNK2, ADAM33, TP73, ST14, DCDC2, GCM2, ZFR, THRB, SPAG6, FEZ1, EPHX3, SYT12, ABCA3, CRYBA2, DES, HOXA6, MT1G, CRYGN, KCTD4, MEGF10, ARHGAP8, TWIST1, SPMIP5, HES6, SNCG, SPINT1, STEAP4, LCAT, ESRP2, LTF, KRT19, TNFAIP2, ADCY4, PARD6A, HSF4, SNX9, ADRA1A, TRH, KCNC1, RTBDN, CLDN11, ALX4, MARCHF10, FLT4, ASIC4, ADAMTSL2, KISS1R, DHH, CDH1, ELN, GRB7, TSPYL5, CXCL5, PHOX2A, IQGAP2, H4C6, MT1H, FGF20, EPCAM, ICAM4, PACSIN1, RBP4, UTF1, ADAMTS18, KCNG3, CFAP45, GAL3ST3, RIPPLY3, SST, FBP1, UBXN10, KCNC4, KCNK3, HOXB6, AOX1, ZNF560, POU3F1, CTHRC1, ADHFE1, TRAK1, NR1D2, CD164L2, CYB5R2, PTGDR, PLEK2, CLXN, TMEM171, AMT, LAD1, TF, RTKN, GATA2, H1-1, CALCA, ECE1, CMKLR1, DGKZ, DLEC1, GNG4, INA, NPM2, EPHA1, BLVRA, GSTM2, SLC26A5, DNAH3, SLC5A7, CLDN7, MYOD1, CRMP1, ZMYND12, KRTCAP3, SLC34A2, TNFRSF10D, DPYS, CELSR1, BHMT, CD248, OTOP3, SMOC2, GPR75, COL12A1, CTSK, TNFRSF18, F11R, CDKN2B, GDF5, SOX17, PIP5KL1, KLHDC7B, ISYNA1, SLC49A3, P2RY6, FOXE3, MALL, TACSTD2, ACOT12, AKR7L, PRRT1, CD74, TEKT3, MBP, NEUROG1, AJAP1, LPAR2, ZFP42, SLC22A16, PODN, ALOX12, FN3K, PAQR9, TNFRSF1B, CIART, PKP1, PADI2, CFTR, KCNA1, FBXO39, GNMT, HOXD13, SEMA3F, LRP8, TDRD5, DRD4, FMNL1, PAX3, SLC4A11, HSPA2, SLC30A2, PAOX, SLC16A12, DNAJC18, SECTM1, IRF6, SCUBE3, SUSD3, ENTPD2, SLC15A3, KIT, OVOL1, LOXL3, SYNJ2, SALL4, CMTM2, MCHR1, FARP1, WT1, RHCG, CA4, HOXB1, RSPH9, KCNC3, FOXL2, MT1A, DYRK1B, TBX1, TBC1D1, RND2, CRABP1, ADIRF, ACOT11, KCNQ1, PAX7, WIF1, HSPB6, CD8B, SPINT2, PPP1R36, SPAG17, TAL1, PRPH, PTPN6, TOMM20L, PRDM14, TLX3, GPR25, NR2E1, CACNA1G, MAPK13, TNFRSF10C, B4GALT6, RAET1L, CFAP91, CLIC6, CPT1C, EPO, TERT, HOXA7, LHX9, FBXO2, HOXD4, PPP1R13L, CORO6, CRIP1, GDF7, ZMYND15, FOXQ1, PEAK3, HTRA4, POU2F3, ZAR1, LYPD5, ALDH1A3, KCNK4

Column: pone.0048262.s015.xlsx-Table_S7-Table_S7_List_of_350_genes_some_with_multiple_probes_that_recurrently_showed_two_types_of_aberrations_Kresse_et_al
Caption: of 350 genes, annotated with type of deviation and recurrence count, is given in **Table S7**  List of 350 genes that recurrently showed two types of aberrations. (XLSX)  Click here for additional data file
Genes (340): EFNA1, TNFRSF10D, ECHDC2, FSCN1, HYAL2, CLDN11, ZNF217, CYP1B1, TES, MT1A, TMEM98, MYEOV, ZHX1, TUBB6, PHLDB1, CRIP1, TNFRSF1B, TTC19, MEST, AEBP1, HSPA1A, PRSS35, TMEM42, FLCN, GSTO2, LRRN3, EMILIN1, DCN, RPL7, CENPE, TAGLN, GAL, EMP1, PLAT, LXN, GNAS, CCDC68, SCPEP1, NKD2, PRICKLE2, GPX7, RHPN2, TRAPPC4, KCTD12, HLA-B, SOX4, AMT, MTAP, ANGPTL2, ITGA11, LACTB, PDXK, AKAP12, ALDOC, PRDX2, DUSP23, S100A10, SLCO4A1, COL7A1, CSPG4, HSPB6, PEX6, ADM, FEZ1, EFNB2, PTGES, COL1A1, SLIT2, TP53I3, ADA, FOSL1, BST2, SLC25A13, PDE7B, RASIP1, HOXA5, THBS2, PUM3, IL11, UBE2V2, MFAP4, IGFBP3, CPVL, PKMYT1, AGO2, FZD2, CTXN1, DDIT3, HOXA9, ITGB2, CDC42EP5, CD248, LAMA5, IGFBP7, RARRES1, HLA-E, HOXB8, ACO1, AOX1, THY1, TGM2, COL4A1, COL8A1, ELOVL6, TRIB1, COCH, CDK4, PRKDC, TM4SF1, SLC29A4, SERPINE1, SH2D4A, HOXB5, HMGB2, MOXD1, SOX11, PTGS1, HOXC6, ALPL, TFAP2C, CYTL1, PRAME, CST6, PIGT, RGS4, BMP4, CPT1C, IGSF3, TPST1, BRWD1, MX1, MAPK13, FES, CDC5L, PTK7, F12, DIO2, NAV1, TUFT1, PRPSAP2, SLC29A1, FOXF2, CAVIN3, LRATD2, CD9, ENSA, PLIN2, VAMP8, MGMT, TGFBI, RUNX2, WWP1, OSBPL2, DLC1, SLC29A2, DYNC1I1, H2BC21, LRRC17, TRAM1, PTGER2, TMEM51, PLAU, PLEK2, DLD, CASZ1, WDR1, BNC2, GYPC, TGFB1I1, FBXO32, NAPRT, TNFRSF11B, FUCA1, DAW1, PALM, MUC1, FSD1, HAPLN1, SNX10, RAC2, DLX5, COX7A1, LARP6, SNTA1, ATP8B2, PIM1, ASNS, HOXB2, UCHL3, ATF4, KRT19, CBS, TNK2, SEMA3F, H2AC20, MATN2, RIMS3, CPD, CYGB, E2F3, HOXC9, S100A4, ASPSCR1, NPR3, SELENOF, DNAJB2, FKBP11, CXADR, SNTB1, ANGPT2, SLC33A2, NDUFB6, TSPAN5, SUMO2, TM2D3, DYRK1A, SCARA3, MYC, GRAMD2B, ZNF671, MLPH, NEFH, NT5E, NPR2, DNASE2, RRAGA, TSPAN9, PYCR1, ELOVL5, SOX18, LOXL3, LRRC1, GPNMB, SLC16A5, COL1A2, IGFBP1, EIF2AK1, MSX1, TAP1, MBP, TWIST1, PEX5, LAPTM4B, COL6A3, TCEA2, H1-2, NUDT14, CTNNAL1, EFS, ST13, BCAR1, HHIP, DKK1, HLA-A, GPI, CYB5R2, HLA-DMA, H2BC12, ACOX2, COL11A1, CKB, PANX3, RPN2, HOXA4, KCTD14, TXNIP, TMEM14B, LIF, NDRG1, IFRD1, LGALS3BP, CRIM1, MTDH, HOXC4, BMP7, ANPEP, PDGFRB, ECI1, PRTFDC1, APOE, SORBS2, NNAT, CTSZ, SERPINA3, SPOCD1, SH3BGRL3, ME3, GPRC5A, MRGPRF, TUBB2B, VAMP5, PPT1, PRSS23, SREBF1, FYTTD1, SFRP2, PYCARD, S100A16, BCAS4, HSPB3, MICAL1, TIMP2, RNF130, MAB21L2, SHMT1, COL16A1, HAX1, CXCL5, GREM1, MAP4K2, TFAP2A, CXCL1, RUNX3, SLCO2A1, EFEMP1, FBLN2, PAPSS2, PHLDA2, CHSY1, RPLP1, CHFR, HOXB7, ITGA10, DUSP5, P3H2, DCPS, CAP2, DNALI1, NDUFB9, HOXB9, MRPS21, HES4, LAMA4, EEF1A2, IL11RA, COXFA4, COL3A1, NFIB, GP1BB, SPINT2
